Paper: PMC10150162
Gene lists read by software from the paper's tables and supplementary files (Rummagene). Names were converted to human gene symbols, whatever the organism studied; row order is not kept.

Column: main.nxml--siRNA_target
Caption: lung adenocarcinoma cells. For a list of siRNA targets reported for lung cancer, see **Table 4**  siRNA targets reported in lung cancerMulti-drug resistance in lung cancerKRAS G12SKRASIGF1RSurvivinTUBB3Cell growth in lung cancerAKT1BCL2EGFRmTORNPT2bImmune cells in lung cancerSTAT3TGFBR2VEGFMetastasis potential in lung cancerBCL1c-MYCMCL1
Genes (11): MCL1, VEGFA, CCND1, STAT3, TGFBR2, EGFR, KRAS, IGF1R, BCL2, TUBB3, AKT1
